Source: Rummagene, which extracts columns of genes from supplementary tables. Genes are given as human symbols even where the study used another organism, and not in the table's order.

Genes (12): GAPDH, ZBTB16, DDX4, GFRA1, MAGEA4, ADGRA3, SS18L1, THY1, MLH1, UCHL1, RET, SYCP3
Column: main.nxml--Genes
Caption: 60 min, followed by incubation with primary antibodies (the detailed information is described in **Table 4**)  Information on Primary Antibodies Used for Immunocytochemistry and Western BlotsGFRA1GPR125UCHL1THY1SYCP3MLH1CRESTVASASV40NFIXPCNACyclin A2Cyclin B1Cyclin E1CDK2ACTB

Genes (12): DDX4, CDK2, NFIX, ACTB, THY1, MLH1, SYCP3, UCHL1, ADGRA3, SS18L1, GFRA1, PCNA
Column: main.nxml--Antibodies

Paper: PMC6037887
